Source: Rummagene, which extracts columns of genes from supplementary tables. Genes are given as human symbols even where the study used another organism, and not in the table's order.

Genes (58): TSG101 NAA20 ARHGDIB TPM4 BAG3 NDUFS4 CNIH4 DYNC1H1 CS PAIP2 EIF3I EIF3K VPS25 CDC20 AP2S1 SNRPD2 PWP1 MYL9 ATP5PO STOML2 TAGLN XRCC5 TP53 MTCH2 PPM1G DST PFDN5 SERPINF1 ODC1 F2RL1 ADRM1 LTA4H UXT TUBA1A PTDSS1 ILF2 BUB3 MRPL37 COX7A2L ARPP19 PSMB6 TBCA NELFCD PDLIM1 PSMC6 RAB11B IMPDH2 NDUFA12 NDUFAB1 GADD45GIP1 NDUFB8 RCN2 PRDX6 SURF4 SMS KLHDC3 ELOVL1 PDLIM7
Column: 41467_2020_16832_MOESM4_ESM.xlsx-1F-Gene

Genes (12): MRPL37 RAB11B NDUFAB1 PDLIM1 NELFCD ADRM1 DYNC1H1 SERPINF1 PRDX6 COX7C PDLIM7 CDC20
Column: 41467_2020_16832_MOESM4_ESM.xlsx-1G-Unnamed_0

Paper: PMC7295786
